Paper: PMC5356248
Gene lists read by software from the paper's tables and supplementary files (Rummagene). Names were converted to human gene symbols, whatever the organism studied; row order is not kept.

Column: 13058_2017_825_MOESM3_ESM.docx-0-Target_Loci; 13058_2017_825_MOESM3_ESM.docx-2-Assay
Genes (6): APC, BLM, BRCA1, OR4C11, OR4P4, SMARCB1

Column: 13058_2017_825_MOESM4_ESM.xlsx-Association_tests-Table_S5_Results_from_a_genome_wide_association_analysis_of_CNVs_overlapping_gene_loci
Genes (1344): AADAC, AADACL3, AADACL4, AAK1, AARS1, ABAT, ABCA1, ABCA8, ABCB1, ABCC1, ABCC6, ABCC9, ABCD3, ABCG5, ABLIM2, ABO, ABR, ACACB, ACE2, ACER2, ACKR5, ACOT1, ACOT2, ACP6, ACSM1, ACSM4, ACTR3C, ACYP2, ADA, ADAM21, ADAM29, ADAMTS13, ADAMTS17, ADAMTS18, ADAMTS19, ADARB2, ADCY2, ADCYAP1, ADGRB3, ADGRG7, ADH6, AFAP1, AFDN, AGBL1, AGMO, AGR3, AGTRAP, AIG1, AIMP1, AJAP1, AK7, AKAP13, AKAP9, ALAS1, ALDH2, ALG12, ALG9, ALPG, ALPP, AMY1A, AMY2A, AMY2B, ANAPC1, ANKRD10, ANKRD24, ANKRD6, ANKS1B, ANXA10, ANXA8L1, APBA1, APC, APCDD1L, APOL3, AQP11, ARHGAP11B, ARHGAP15, ARHGEF16, ARHGEF19, ARHGEF35, ARHGEF5, ARID1B, ARID3B, ARID5B, ARL17B, ARLN, ARPP21, ASAP1, ASCC3, ASPG, ATAD3B, ATAD3C, ATAD5, ATP11A, ATP12A, ATP1B3, ATP6V1A, ATP9A, ATR, ATRNL1, B3GAT1, BAIAP3, BARD1, BBOX1, BBS5, BBS9, BCAS1, BCKDHB, BCL2A1, BCL9, BCO1, BCO2, BCR, BET1L, BIRC6, BLM, BMP5, BPIFB6, BRCA1, BRINP3, BSPRY, BTBD17, BTNL9, C1orf159, C1orf174, C22orf15, C9orf153, CA6, CAAP1, CABCOCO1, CABIN1, CACFD1, CACNA1C, CACNA2D1, CADM1, CADM2, CALD1, CALML6, CAMKK1, CAMTA1, CAPN15, CARHSP1, CARS2, CASP9, CASZ1, CATSPER2, CBLB, CBR3, CCDC141, CCDC171, CCDC27, CCDC3, CCDC50, CCDC60, CCDC74A, CCDC91, CCL4, CCN5, CCSER1, CCT8L2, CCZ1B, CD300C, CD300E, CD300LB, CD300LD, CD38, CDC42BPA, CDC42SE2, CDH12, CDH18, CDH2, CDH4, CDH8, CDH9, CDK11A, CDK11B, CDK6, CDK9, CDKAL1, CDON, CEACAM4, CEL, CELA2A, CELA2B, CENPC, CEP104, CEP20, CEP72, CES1, CETN1, CFAP107, CFAP299, CFAP46, CFAP47, CFAP58, CFAP61, CFAP74, CFH, CFHR1, CFHR2, CFHR3, CFHR4, CFI, CFTR, CGNL1, CHCHD10, CHD1L, CHD5, CHL1, CHRFAM7A, CHRM3, CHRNA7, CHST11, CHST2, CHST5, CIMAP1A, CIP2A, CIROZ, CKMT1B, CLCN6, CLCNKB, CLEC14A, CLEC18C, CLK3, CLNS1A, CLUL1, CMC2, CMTM7, CNBD1, CNST, CNTN4, CNTN5, CNTN6, CNTNAP2, CNTNAP3, CNTNAP3B, COL11A1, COL24A1, COL25A1, COL26A1, COL4A3, COLEC12, COMMD10, CORO7, CORT, COX16, CPAMD8, CPLANE1, CPLANE2, CRACD, CRNKL1, CRNN, CROCC, CRPPA, CSGALNACT1, CSMD1, CSMD3, CSN3, CST1, CT45A1, CT45A2, CT45A3, CTAGE15, CTAGE4, CTAGE6, CTDSPL, CTNNA3, CTNND2, CTNS, CTRC, CXCL8, CYFIP1, CYFIP2, CYLC2, CYP2A6, CYP2A7, CYP2D6, CYP2E1, CYP4F12, CYP4V2, CYP4X1, CYP51A1, CYRIB, DACH1, DACH2, DBH, DCAF12L2, DCAF6, DCLRE1C, DDT, DDTL, DDX11, DEFB103A, DEFB104A, DEFB104B, DEFB105A, DEFB106A, DEFB106B, DEFB107B, DEFB131A, DEFB4A, DENND1A, DENND4C, DERL3, DFFA, DFFB, DGCR2, DGCR6, DHCR7, DHRS3, DHRS4L2, DIAPH2, DIRAS3, DISC1, DISP3, DLC1, DLEU7, DLG2, DMD, DMXL1, DMXL2, DNA2, DNAH12, DNAH6, DNAI2, DNAJA3, DNAJC11, DNAJC15, DNTTIP2, DOCK5, DOCK8, DOK6, DOP1B, DPF3, DPY19L2, DR1, DRAXIN, DRC9, DRICH1, DSC3, DTWD2, DTX2, DUSP22, DYNC2LI1, DZANK1, DZIP3, EAPP, EDC3, EDIL3, EED, EFHD2, EIF4E, EIF4E1B, EIF6, ELAPOR1, ELMO1, ELOA2, ELP4, EML5, ENDOG, ENO1, ENOSF1, EOLA2, EPHA2, EPHA3, EPHB2, ERBB4, ERC1, ERGIC2, ERRFI1, ERVV-1, ERVV-2, ESRRG, ESS2, ETNPPL, EXOC3, EXOSC6, EYA1, EYS, F11, FAAP20, FABP2, FAM107B, FAM131C, FAM133A, FAM149A, FAM25C, FAM86B1, FAM90A1, FAM90A10, FAM90A14, FAM90A18, FAM90A19, FAM90A7, FAM90A8, FAM90A9, FAM91A1, FANCL, FAR2, FARS2, FASTKD1, FBP2, FBXL7, FBXO2, FBXO42, FBXO44, FBXO6, FCAR, FCGR1A, FCGR2C, FCGR3A, FCGR3B, FCRLA, FDCSP, FGF5, FHAD1, FHIT, FIBIN, FLG, FLG2, FLRT3, FMO5, FNTA, FOCAD, FPR3, FRG1, FRMD1, FSHR, FSIP2, FSTL5, FYTTD1, GAB2, GABRD, GABRG3, GABRR1, GABRR2, GALC, GALNTL6, GBA1, GBP1, GBP3, GCLM, GCNT2, GDPD1, GEMIN4, GET1, GFPT1, GGT5, GJA5, GJA8, GK5, GLIS3, GLOD4, GLRA2, GLRA3, GMDS, GNA12, GNB1, GNG12, GNPTG, GOLGA8B, GOLPH3, GPA33, GPATCH2, GPC5, GPC6, GPHB5, GPHN, GPR142, GPR155, GPR158, GPRIN2, GRAMD1C, GRID2, GRIK2, GRK7, GRM7, GRM8, GSPT1, GSTM1, GSTM2, GSTM4, GSTT1, GSTT2, GSTT2B, GTF2H2, GTF2H2C, GUCY1A1, GUCY1A2, GYPA, GYPB, GYPC, GYPE, H2BC18, H2BW1, H2BW2, H6PD, HACD1, HCAR1, HCAR2, HCAR3, HCN1, HDHD2, HDHD3, HEATR4, HECTD2, HEPH, HGSNAT, HIP1, HJURP, HLA-DQA1, HLCS, HNF4A, HNRNPCL1, HNRNPH3, HPSE2, HS2ST1, HS6ST3, HSFX1, HSPA13, HSPA6, IFI16, IFNA10, IFNA16, IFNA7, IFNE, IFT52, IFT74, IGF2BP2, IGFL1, IGLL1, IGSF11, IGSF6, IL1RAPL1, IL33, IL5RA, IMMP2L, INAVA, ING1, INPP4B, INSIG2, INTU, IRGM, ITGA8, ITGBL1, JADE1, JAK2, JARID2, JPH2, KANK1, KANSL1, KATNAL2, KAZN, KCNAB2, KCNC2, KCNE1, KCNE2, KCNH5, KCNIP4, KCNJ3, KCNK15, KCNV2, KCTD8, KHDRBS2, KIAA1328, KIAA2013, KIF19, KIF1A, KIF1B, KIF25, KIF26A, KIF26B, KIR2DS4, KIR3DL1, KLF8, KLHL21, KLHL32, KLHL33, KLHL41, KLKB1, KLRK1, KNDC1, KRTAP13-1, KRTAP13-2, KRTAP13-3, KRTAP13-4, KRTAP15-1, KYAT1, L3MBTL1, LARGE1, LDOC1, LEKR1, LHFPL1, LHFPL4, LILRA3, LILRA4, LILRA5, LILRA6, LILRB2, LILRB5, LIN52, LINGO2, LMNTD1, LOC391322, LRBA, LRCH3, LRFN5, LRP1B, LRP6, LRPPRC, LRRC19, LRRC27, LRRC37A, LRRC37A2, LRRC38, LRRC47, LRRC61, LRRK2, LRRTM3, LTBP1, LTBP2, LUC7L3, LUZP2, LYG1, LYG2, LYRM2, LYRM4, LYRM7, MACROD2, MAD2L2, MADCAM1, MAGEA11, MAGEA8, MAGEA9, MAGEA9B, MAGI2, MAGT1, MALL, MAML2, MAN1A2, MAP3K13, MAPK10, MAPKAPK5, MBD5, MCEE, MCF2L, MCTP2, MCU, MDGA2, MDN1, ME3, MECOM, MED22, MED6, MEGF6, MEIG1, METTL9, MFN2, MGAM, MGAT4C, MGME1, MIB1, MICU3, MIF, MIIP, MINDY3, MIPOL1, MISO1, MMEL1, MMP11, MMP24, MMS22L, MORN1, MOSPD1, MPHOSPH10, MRGPRX1, MRM3, MRPL36, MRPS30, MSR1, MT1A, MT1B, MT1F, MT1M, MTG1, MTHFR, MTHFS, MTUS1, MUC20, MUC4, MUCL3, MYBL2, MYH11, MYH15, MYMK, MYO10, MYO18B, MYO1A, MYO3B, MYO9A, MYOM2, MYOT, MYT1L, MZT2A, NAA50, NAALAD2, NAALADL2, NADK, NADSYN1, NAIP, NALF1, NAP1L3, NAT8, NBEA, NBPF4, NCAM2, NCBP3, NDUFA9, NDUFS6, NECAB2, NEGR1, NEK10, NELL1, NFU1, NHLRC2, NHLRC3, NHLRC4, NIPA1, NIPA2, NIPBL, NKAIN2, NKAIN3, NKD2, NLGN1, NLRC4, NLRP11, NME7, NOL4, NOL9, NOMO1, NOVA1, NOX4, NPAS3, NPHP1, NPHP4, NPPA, NPPB, NRDC, NRG3, NRXN1, NSF, NSMCE1, NSMCE4A, NT5DC1, NTS, NUDT7, NUMB, NUP155, NUTM2A, NUTM2D, NUTM2F, NXN, OCSTAMP, ODAM, OPCML, OR11H1, OR11H12, OR14C36, OR1A1, OR1A2, OR2A1, OR2A12, OR2A2, OR2A25, OR2A42, OR2A7, OR2AG2, OR2C1, OR2M7, OR2T1, OR2T12, OR2T33, OR2T4, OR2T6, OR2Y1, OR4A5, OR4C11, OR4C46, OR4C6, OR4F15, OR4F6, OR4K1, OR4K15, OR4K17, OR4K2, OR4K5, OR4M1, OR4M2, OR4N2, OR4N4, OR4N5, OR4P4, OR4Q3, OR4S2, OR51B5, OR51D1, OR51E1, OR51I1, OR51I2, OR51Q1, OR52B4, OR52D1, OR52H1, OR52I1, OR52I2, OR5H1, OR5H14, OR5H15, OR5H6, OR5W2, ORC4, OSGIN1, OTOA, P3H2, P4HA2, PABIR2, PABIR3, PABPC4L, PADI3, PAOX, PAPLN, PARG, PARK7, PARP4, PARP8, PBLD, PBX1, PCDH11X, PCDH15, PCDH17, PCDH9, PCLO, PCNX2, PCNX4, PDCD6, PDE1C, PDE4D, PDE4DIP, PDE5A, PDE9A, PDPR, PDXDC1, PDZD2, PEAK1, PER3, PEX14, PFKP, PGD, PGR, PHF13, PI3, PIGQ, PIK3C2G, PIK3C3, PIP, PKD1L2, PKD2L2, PLAA, PLEKHA5, PLEKHD1, PLEKHG5, PLEKHM2, PLG, PLOD1, PLS1, PM20D2, PMM2, PNPLA4, PNRC1, POLR2J2, POMK, POMZP3, POSTN, POT1, POTEA, POTEB, POTEC, POTEG, POTEM, PPDPF, PPIAL4A, PPIAL4C, PPIP5K1, PPM1H, PPP1R12A, PPP1R9A, PPP2R1B, PPP2R5E, PRAG1, PRAMEF1, PRAMEF10, PRAMEF12, PRAMEF2, PRB1, PRB2, PRDM16, PRDM2, PRDM5, PREPL, PREX1, PRICKLE1, PRKAB2, PRKCE, PRKCZ, PRKN, PRODH, PROSER1, PRPF6, PRR11, PRR18, PRR35, PRR5, PRSS3, PRXL2B, PSAPL1, PSD3, PSG1, PSG2, PSG4, PSG5, PSG6, PSG7, PSG8, PSG9, PSMD13, PTCHD3, PTGER3, PTK2, PTK6, PTPN1, PTPRD, PTPRK, PTPRN2, PTPRT, PTS, PUDP, PUM3, PWWP2B, QRFPR, RAB11FIP3, RAB21, RAB3C, RAB3GAP1, RAB40C, RABGAP1L, RAF1, RAI1, RALGAPA1, RALYL, RAP1GAP2, RARRES2, RASA1, RASA4, RASGEF1B, RASSF9, RBFOX1, RBFOX3, RBM19, RBM27, RCAN1, REG1A, RELN, RERE, REXO4, RFX3, RGS6, RIC8A, RIMS4, RIN3, RLN1, RLN2, RNASET2, RNF182, RNF212, RNF217, ROBO1, RP9, RPH3AL, RPL38, RPL7A, RPN1, RPS6, RPS6KA2, RRAGD, RSF1, RSPH14, RSPO2, RSRC1, RTL4, RTL8A, RTL8B, RTL8C, RUBCN, RUFY2, RXFP2, SACK1C, SALL2, SALL4, SAMD10, SAMSN1, SAP130, SASS6, SBNO2, SCG3, SCLT1, SCOC, SCP2, SDCCAG8, SDK1, SEMA3A, SEMA3E, SEMG1, SEMG2, SFMBT1, SGCZ, SH2D3C, SH2D4A, SH2D4B, SH3GL2, SHLD2, SHPK, SHROOM3, SIGLEC7, SIK1, SIK2, SIPA1L2, SIRT3, SIRT6, SKA2, SKI, SLC10A2, SLC12A7, SLC13A3, SLC15A5, SLC17A3, SLC17A9, SLC1A1, SLC22A4, SLC25A24, SLC25A34, SLC28A1, SLC2A10, SLC2A11, SLC2A14, SLC2A3, SLC2A5, SLC2A6, SLC2A7, SLC30A6, SLC35A3, SLC35E2B, SLC35F2, SLC39A9, SLC3A1, SLC45A1, SLC5A1, SLC5A7, SLC5A8, SLC71A1, SLC71A2, SLC8A1, SLC9A3, SLC9A9, SLC9B1, SLCO1B1, SMARCAL1, SMARCB1, SMG8, SMIM11, SMN1, SMN2, SMOC2, SMYD3, SNAP91, SNTG1, SNX29, SNX5, SORCS1, SORCS2, SOX1, SOX5, SOX6, SPACA5B, SPACA7, SPAG11A, SPAG11B, SPAG16, SPANXA1, SPANXA2, SPANXC, SPATA17, SPATA21, SPATA31A3, SPATA31A6, SPATA6L, SPDYE2, SPDYE2B, SPECC1L, SPOCK3, SPOUT1, SPRN, SPSB1, SPTY2D1, SREBF1, SRGAP2, SRI, SRMS, SRSF12, ST3GAL3, STAM, STAM2, STARD9, STEAP4, STK3, STK39, STKLD1, STRC, STS, STT3B, SUCLG1, SUPT3H, SURF1, SURF2, SURF4, SURF6, SV2C, SYCE1, SYN3, SYNJ2BP, SYT14, SYTL2, SZRD1, TAC3, TAFA4, TAMM41, TANC2, TAS1R1, TAS2R20, TAS2R39, TASP1, TBC1D13, TBC1D15, TBC1D32, TBC1D5, TBCK, TCAF1, TCAF2, TCF12, TCF4, TDRD1, TECRL, TEFM, TEK, TFCP2L1, TFDP2, TFEB, TFG, TFPI, TGIF2LX, THAP3, THBS2, THRB, THSD4, THSD7B, TIMM22, TLCD3A, TLR9, TM4SF5, TMEM158, TMEM186, TMEM231, TMEM255B, TMEM51, TMEM52, TMEM82, TMLHE, TMPRSS11E, TMTC2, TNFRSF14, TNFRSF17, TNFRSF1B, TNFRSF8, TNFRSF9, TNR, TOM1L2, TOP3B, TOR2A, TOX2, TP53TG3, TP63, TP73, TPD52L3, TPGS1, TPGS2, TPPP, TPRG1L, TPSAB1, TPSB2, TRIM37, TRIM48, TRIM49D2, TRIM51, TRIM64, TRIM68, TRIM77, TRMT13, TRPC1, TRPC5, TRPV1, TSPAN17, TSPAN9, TSR3, TSSK2, TTC16, TTC27, TTC8, TTYH2, TUBA3C, TUBA3D, TUBGCP5, TUSC3, TWF2, TXLNB, TYMS, TYW1B, U2SURP, UBE2I, UBE2J1, UBE2K, UBE2R2, UBE4B, UBQLN3, UBQLNL, UCHL3, UEVLD, UGT2A1, UGT2B11, UGT2B15, UGT2B17, UGT2B28, ULK4, UNC13C, UNC5D, UNKL, UPK3B, UQCC1, USF3, USH2A, USP30, USP34, USP53, USP9X, UST, UTS2, VAMP3, VAPB, VCX, VCX2, VLDLR, VPREB3, VPS13C, VPS53, VRK3, VSIG4, VWA1, VWA2, WARS2, WDR36, WDR37, WDR70, WFDC12, WFDC5, WLS, WRAP73, WWC3, WWOX, XKR3, XKR6, XRCC4, XRN1, YES1, YME1L1, YTHDF3, ZBTB20, ZBTB39, ZBTB48, ZC4H2, ZDHHC11, ZDHHC21, ZFAND3, ZFP3, ZFP64, ZFPM2, ZMYM5, ZNF160, ZNF169, ZNF232, ZNF280A, ZNF280B, ZNF285, ZNF300, ZNF320, ZNF334, ZNF385B, ZNF415, ZNF439, ZNF440, ZNF473, ZNF486, ZNF512B, ZNF557, ZNF577, ZNF595, ZNF616, ZNF626, ZNF630, ZNF658, ZNF680, ZNF69, ZNF70, ZNF705G, ZNF718, ZNF726, ZNF737, ZNF761, ZNF799, ZNF804A, ZNF804B, ZNF813, ZNF816, ZNF85, ZNF90, ZNF92, ZPLD1, ZRANB3
